Paper: PMC5061082
Gene lists read by software from the paper's tables and supplementary files (Rummagene). Names were converted to human gene symbols, whatever the organism studied; row order is not kept.

Column: onc2016184x7.xlsx-Supplementary_Table_5-SYMBOL
Caption: Click here for additional data file
Genes (1165): AADAT, ABCC2, ACOT1, ACOT11, ACOT2, ACTA2, ACTMAP, ACY1, ADAD2, ADAMTS19, ADAP1, ADAP2, ADCY1, ADCY3, ADGRE2, ADGRG1, ADM2, ADORA1, ADORA2B, AFG1L, AGBL5, AGMAT, AGR3, AGTRAP, AHNAK, AKNAD1, AKR1C2, AKR1C4, ALDH3A1, ALDH3B2, ALG10B, ALG14, ALG3, ALG8, ALKBH2, ALKBH3, ALKBH4, ALKBH6, ALKBH8, ALOX5AP, AMH, AMTN, AMZ1, ANKRD22, ANKRD36, ANKRD36B, ANKRD6, ANP32B, ANXA1, ANXA11, ANXA3, ANXA9, AP1S1, APOBEC3B, AR, ARHGAP24, ARHGAP33, ARHGAP4, ARHGAP8, ARHGDIB, ARHGDIG, ARHGEF10L, ARHGEF16, ARHGEF19, ARHGEF2, ARHGEF39, ARID5A, ARL2, ARL6IP5, ARMCX6, ASB1, ASCL1, ASPSCR1, ATL1, ATL3, ATP2B4, ATP6V0A4, AXL, B3GALNT1, B3GALT4, B4GALNT1, B4GALT2, BAG5, BANF1, BATF, BCAS1, BCL11B, BCL2, BCL3, BCL7C, BCO1, BEND3, BFSP2, BICRAL, BIRC5, BIVM, BLTP3B, BMP5, BNIPL, BOD1, BPTF, BRIX1, BRPF3, BRSK1, BST2, BTC, BTF3L4, BTG3, BTN2A1, BYSL, C11orf52, C12orf56, C12orf60, C19orf12, C1QTNF6, C1QTNF9B, C1orf159, C2CD2, C2CD5, C6orf141, C9orf152, C9orf40, CA9, CAB39L, CACNA1I, CALCR, CALHM2, CALML5, CAP2, CAPG, CAPN12, CAPS, CARD10, CARD14, CARD8, CARM1, CARS2, CASP2, CASP7, CASP8, CAV1, CAV2, CBS, CC2D1A, CC2D2A, CCDC102A, CCDC136, CCDC149, CCDC170, CCDC191, CCDC24, CCDC51, CCDC74A, CCDC74B, CCDC83, CCDC85A, CCDC9B, CCHCR1, CCN5, CCNA1, CD163L1, CD55, CD59, CDC23, CDC26, CDH18, CDH26, CDIN1, CDK5RAP2, CDV3, CEACAM6, CEP41, CFAP69, CFLAR, CGAS, CHCHD4, CHD4, CHD5, CHDH, CHPT1, CHRNB1, CHST14, CIAO2A, CKB, CKLF, CLCF1, CLIC1, CLMB, CLN3, CLPP, CMAS, CMTM3, CNIH2, CNN2, CNTNAP1, COA3, COA7, COASY, COG7, COIL, COL17A1, COL5A2, COMMD7, COQ3, COQ7, COXFA4L2, CPEB3, CRABP2, CRACDL, CRACR2B, CRADD, CREB3L4, CRIP1, CSF1R, CSTPP1, CT83, CTDSP1, CTDSPL, CTHRC1, CTPS2, CUEDC1, CUEDC2, CUX1, CXCL12, CXCL14, CYB5R2, CYP26B1, CYP2C8, CYP4F11, DAXX, DAZAP1, DBNDD2, DCLRE1A, DCPH1, DCTD, DCTN6, DDAH2, DDR1, DDX39A, DECR1, DEF6, DENND1B, DENND2D, DEPTOR, DFFA, DFFB, DHRS11, DHRS4, DHRS4L2, DHRSX, DHX37, DIAPH2, DIS3L, DLX1, DMC1, DMKN, DMTN, DNAAF1, DNAAF10, DNAAF5, DNAJC12, DNAJC15, DNAJC22, DNAJC7, DNALI1, DNPEP, DNPH1, DOK7, DPAGT1, DPH5, DPH6, DPM2, DRAM2, DRC4, DSC2, DSCAM, DTX3, DUS2, DUS4L, DUSP16, DUT, DYNLT2B, DYRK4, E2F2, E2F5, ECHDC2, ECHDC3, ECI2, ECPAS, EDA2R, EDN1, EEF1AKMT2, EEIG1, EGFR, EGLN2, EGR3, ELF2, ELF5, ELOB, ELOVL2, ELOVL6, ELP3, EML3, EMP1, ENKD1, ENO3, ENOSF1, ENPEP, ENTREP3, EPB41L1, EPHA1, EPN3, EPS15L1, EPS8L1, ERCC1, ERI2, ERP27, ESD, ESR1, ESRP1, EXOSC10, EYA2, F12, F8, FAAH2, FAAP24, FABP5, FABP6, FAIM, FAM167A, FAM171A1, FAM178B, FAM20B, FAM216A, FAM221A, FANCC, FANCD2, FARP1, FARS2, FASTKD2, FAXDC2, FBP1, FBXL17, FBXO4, FBXO46, FBXO6, FCHSD2, FCRLB, FERMT1, FEZ1, FGD3, FGF11, FHL2, FIGN, FJX1, FKBP4, FLOT1, FLRT3, FMO4, FNDC11, FNTB, FOS, FRK, FUNDC1, FUZ, FXYD5, FZD2, GABPB2, GAD1, GALC, GALNT4, GAR1, GASK1B, GATB, GBP2, GDPD3, GEN1, GFRA1, GINS3, GJB2, GLOD5, GLRA3, GMEB1, GMPR2, GNA14, GNG4, GNGT1, GNL1, GOLGA7B, GPATCH4, GPER1, GPM6A, GPR137, GPR19, GPR37L1, GPR68, GPX2, GPX8, GREB1, GRK2, GSTM1, GSTO2, GTF2H4, GTF3C6, GYG2, HACL2, HAX1, HCFC1, HDAC8, HDGF, HECW2, HENMT1, HERC6, HEXIM2, HEY2, HINT3, HIPK2, HIRIP3, HLA-DRB5, HNMT, HNRNPC, HNRNPD, HOMER3, HOXA3, HOXA4, HOXB7, HOXC11, HOXC6, HOXC9, HR, HS3ST3A1, HSCB, HSD3B7, HSPA1L, HSPA4, HSPB8, HSPBAP1, ICAM3, IER3, IFI27L2, IFIH1, IFNGR2, IFRD2, IGFBP4, IGFBP5, IGSF1, IGSF5, IKBKB, IKBKE, INAVA, INCENP, INHA, INHBB, INO80D, INPP4B, INPP5J, INTS14, INTS3, INTU, INVS, IPO11, IPO5, IPO8, IQCK, IRAK1BP1, IRF5, IRS1, IRX4, ISG20, ISM2, ISOC2, ITGA2, ITGA5, ITGB2, ITPRIPL2, JADE1, JADE2, JAK2, JAZF1, JPH3, KAT2A, KATNAL1, KAZALD1, KBTBD11, KCNAB1, KCNF1, KCNIP3, KCNJ8, KCNK6, KCNN4, KCTD15, KDELR1, KDELR3, KIAA0825, KIF22, KLF11, KLHDC8B, KLHDC9, KLHL13, KLHL35, KLK6, KMT5B, KNDC1, KRABD3, KREMEN2, KRT13, KRT37, KRT7, KRT81, KRT86, KRTCAP3, KYNU, LAD1, LAMB3, LARS2, LBX2, LCLAT1, LEF1, LGTN, LHX2, LHX4, LIN9, LKAAEAR1, LMAN2L, LMBRD1, LMNB2, LONRF2, LOX, LPAR2, LPAR5, LPGAT1, LPP, LRFN2, LRFN4, LRG1, LRP1B, LRP4, LRRC3, LRRC49, LRRCC1, LRSAM1, LRTOMT, LSM5, LTBP2, LTBP3, LTBR, LXN, LY6G5C, LY6H, LYPD3, LYSMD1, LYSMD2, LZTR1, MACROH2A2, MAGED2, MALL, MANEA, MANEAL, MANSC1, MAOA, MAP2K5, MAP3K20, MAP7D2, MAPK10, MAPK13, MAPK3, MAPKAPK3, MATK, MB, MBNL3, MC1R, MCM5, MCRIP2, MECOM, MED12, MED22, MED24, MED30, MED4, MESP1, METTL13, METTL18, METTL21A, METTL26, METTL4, MGAT3, MGLL, MGME1, MGST1, MGST2, MINDY1, MISO1, MKX, MLH1, MLKL, MLLT11, MMACHC, MMEL1, MMP9, MND1, MOCOS, MORN4, MPPED2, MPZL2, MPZL3, MREG, MRPL11, MRPL23, MRPL24, MRPL3, MRPS15, MRRF, MSI2, MSL1, MSL3, MSN, MT1F, MTA3, MTBP, MTCL2, MTHFD1, MTMR11, MTMR2, MTPAP, MUC16, MUC20, MUC5AC, MVB12A, MVB12B, MX1, MYADM, MYB, MYC, MYCN, MYEOV, MYH11, MYL6B, MYO19, MYO1C, MYO5C, MYOF, MZT2A, N4BP2L2, N4BP3, NABP2, NAGPA, NAIF1, NAV2, NBL1, NBPF4, NCKAP5, NCOA6, NDRG2, NDUFB1, NECAB1, NEK11, NEK3, NEK6, NELFCD, NEMP1, NFIC, NHLRC2, NHLRC3, NICN1, NIPAL2, NKX3-2, NLRX1, NME1, NME2, NME4, NME6, NMI, NNT, NOP16, NOTCH3, NPEPL1, NPM3, NPR2, NR2C2AP, NR2E3, NR2F6, NR3C1, NRAS, NRDE2, NRP1, NSD3, NSMAF, NT5C, NTAN1, NTPCR, NTSR1, NUAK1, NUDT13, NUDT17, NUDT2, NUDT6, NUP62, NUP62CL, NXNL2, OAS3, ODAM, OLFM1, OPN3, OPRL1, OSBPL5, OSBPL9, OSR2, OTX1, OVOL2, OXCT1, P2RX2, P2RY11, P2RY2, PABPC4L, PACSIN1, PACSIN3, PAICS, PAK1, PALM, PANX2, PAPSS2, PARP14, PARP3, PARP8, PARP9, PBX2, PBX3, PCBD1, PCDHB10, PCDHB12, PCDHB13, PCDHB8, PCED1A, PCF11, PCGF2, PCP4, PDGFRL, PDZK1, PEMT, PER2, PEX11A, PFAS, PGM5, PGR, PHEX, PHF11, PHF19, PHF2, PIERCE1, PIGB, PIGC, PIGP, PIM3, PKN1, PKP1, PLA2G3, PLA2G4F, PLAC8, PLAGL2, PLAUR, PLCH2, PLD6, PLEK2, PLEKHA2, PLEKHG4, PLEKHG6, PLIN2, PLP2, PLPBP, PLPP2, PMP22, POC1B, POGLUT3, POLE2, POLR1H, PON2, PPIL1, PPIL3, PPP1R1C, PPP1R26, PPP1R35, PPP1R3F, PPP1R9A, PPP4R1, PPRC1, PRC1, PRDM10, PRICKLE4, PRLR, PROM2, PRORP, PRR12, PRR15L, PRRG2, PRSS27, PRTFDC1, PSTPIP2, PTBP2, PTGER2, PTGES, PTK6, PTPA, PWWP2B, PYCR1, QNG1, QPRT, QTRT2, RAB13, RAB27A, RAB29, RAB31, RAB36, RAB3D, RAB3IL1, RAB3IP, RABEPK, RAC3, RAD51AP2, RAD51B, RAD51D, RAI1, RAI14, RAMP3, RAP1GAP2, RARA, RARG, RASD1, RASGRP1, RASL10A, RAVER2, RBBP9, RBM14, RBM24, RBM43, RBMX, RBPMS, RCAN1, RCC1L, RCHY1, RCN1, RDH5, RENBP, RER1, RERG, RFNG, RGS11, RGS19, RGS20, RGS22, RHOD, RHOF, RILPL2, RINL, RIPPLY3, RLN2, RND2, RNF167, RNF183, RNF213, RNF214, RNF32, RNLS, RORC, RPL36A, RPS4Y2, RRS1, RTKN, RUBCNL, RUNX2, RUSC1, S100A13, S100A16, S100A4, S100PBP, SACK1E, SALL2, SALL4, SAMD11, SAMD9, SCARA3, SCHIP1, SCMH1, SCNN1A, SCNN1B, SCNN1G, SCRN1, SCUBE2, SDCBP2, SDR16C5, SEMA3B, SEMA4A, SEMA4C, SEPHS1, SERF1A, SERF1B, SERPINB6, SERPINH1, SERTAD4, SFXN2, SFXN4, SGCE, SGCG, SGK1, SGK3, SGPP2, SH3BP1, SH3RF2, SHFL, SHISA5, SHLD1, SHOX2, SIAH1, SIDT1, SLC10A7, SLC11A2, SLC12A5, SLC12A8, SLC15A2, SLC16A14, SLC16A3, SLC16A7, SLC18B1, SLC19A1, SLC22A15, SLC25A24, SLC25A3, SLC25A43, SLC26A11, SLC27A5, SLC2A4RG, SLC35D4, SLC39A1, SLC44A4, SLC6A14, SLC6A16, SLC6A3, SLC6A9, SLC7A1, SLC7A2, SLC7A5, SLITRK4, SMAGP, SMARCAD1, SMARCAL1, SMARCC2, SMC2, SMCO4, SMIM11, SNORC, SNRNP35, SNTB1, SNUPN, SOBP, SORBS3, SOX18, SOX21, SP1, SP100, SP110, SPACA9, SPATA18, SPDEF, SPHK2, SPOCK1, SPR, SPRR2G, SPRYD4, SPTBN2, SRC, SRPK2, SRSF8, ST7, ST8SIA6, STAG1, STAP2, STARD10, STAT6, STEAP3, STK36, STMN1, STXBP5, SULF1, SULF2, SULT2B1, SUPT3H, SUSD1, SUV39H1, SVIL, SYBU, SYCE2, SYDE1, SYK, SYNPO2, SYNPO2L, SYT1, SYTL4, SYTL5, TACO1, TBL1XR1, TCEA2, TCEA3, TCF3, TDRD3, TDRD5, TESMIN, TET1, TFB2M, TFDP1, TFPI, TGFB1I1, TGFB3, TGFBRAP1, TGIF2, TH, THOC7, THSD4, TIMCC, TIMM10, TLE6, TM2D1, TM4SF1, TMEM126A, TMEM139, TMEM164, TMEM17, TMEM184A, TMEM205, TMEM216, TMEM218, TMEM237, TMEM254, TMEM26, TMEM268, TMEM45A, TMEM64, TMEM74B, TMEM79, TMEM97, TMLHE, TMT1B, TMUB1, TMUB2, TNFRSF10A, TNFRSF18, TNFRSF1A, TNNI2, TNNT1, TNNT2, TOE1, TOMM40L, TP63, TPD52L1, TPGS2, TPM1, TPM2, TPM4, TRABD, TRAF3IP2, TRERF1, TRIB3, TRIM32, TRIM47, TRIM56, TRIM6, TRIM7, TRIM8, TRIP13, TRIP6, TRMT1, TRNAU1AP, TSEN2, TSLIG3B, TSLIG3C, TSPAN1, TSPAN10, TSPO, TTC27, TTC32, TUBA3D, TUBB, TXNDC15, TXNRD2, TYRO3, TYW3, UBA5, UBC, UBE2C, UBE2D2, UBE2E1, UBE2L6, UBE2Q2, UBL4A, UBTF, UBXN8, UCHL1, UFC1, UFSP2, UGT1A6, UGT2B15, UGT2B17, UGT2B7, ULBP1, UNC13D, URI1, UROD, USP24, USP30, USP46, VAV3, VEGFA, VIM, VPS52, VTCN1, WDR12, WDR72, XBP1, XRCC5, XYLB, XYLT2, YBX2, ZBED1, ZBTB4, ZC3HC1, ZCRB1, ZDHHC1, ZDHHC6, ZHX2, ZMYM6, ZMYND8, ZNF112, ZNF114, ZNF133, ZNF165, ZNF189, ZNF202, ZNF219, ZNF22, ZNF234, ZNF239, ZNF285, ZNF32, ZNF343, ZNF354C, ZNF358, ZNF395, ZNF416, ZNF462, ZNF484, ZNF532, ZNF573, ZNF576, ZNF583, ZNF605, ZNF618, ZNF630, ZNF689, ZNF783, ZNF787, ZNF792, ZNF827, ZNF839, ZP3, ZSCAN18, ZSCAN26, ZXDA

Column: onc2016184x3.xlsx-Supplementary_Table_1-Hypoxia_Signature
Caption: Click here for additional data file
Genes (49): ACOT7, ADM, ALDOA, ANKRD37, ANLN, BNIP3, CA9, CDKN3, CHCHD2, CORO1C, CTSV, DDIT4, ENO1, ESRP1, GAPDH, GPI, HILPDA, HK2, KIF20A, KIF4A, LDHA, LRRC42, MAD2L2, MAP7D1, MCTS1, MIF, MRGBP, MRPL13, MRPL15, MRPS17, NDRG1, P4HA1, PFKP, PGAM1, PGK1, PSMA7, PSRC1, SEC61G, SHCBP1, SLC16A1, SLC25A32, SLC2A1, TPI1, TUBA1B, TUBA1C, TUBB6, UTP11, VEGFA, YKT6

Column: onc2016184x3.xlsx-Supplementary_Table_1-Angiogenesis
Caption: Click here for additional data file
Genes (365): ACE, ACKR3, ACVR1, ACVRL1, ADAM15, ADAM8, ADD1, ADGRA2, ADGRB2, ADGRB3, ADGRG1, ADM, ADM2, ADORA2B, ADRA2B, ADRB2, AGGF1, AGT, AHR, AIMP1, ALOX12, AMOT, ANG, ANGPT1, ANGPT2, ANGPT4, ANGPTL3, ANGPTL4, ANPEP, ANXA2, ANXA3, APOH, APOLD1, AQP1, ARHGAP24, ATP5F1B, B4GALT1, BAK1, BAX, BMP4, BMPER, BRCA1, BTG1, C1GALT1, C3, C3AR1, C5, C6, CALCRL, CAMP, CASP8, CAV1, CCBE1, CCL11, CCL2, CCL24, CCL5, CCN1, CCN2, CCR2, CCR3, CCR5, CD34, CD36, CDC42, CDH13, CHI3L1, CHRNA7, CIB1, CLIC4, CMA1, CNMD, COL18A1, COL4A1, COL4A2, COL4A3, CRHR2, CRIPTO, CSPG4, CTNNB1, CTSH, CX3CL1, CX3CR1, CXCL10, CXCL12, CXCR2, CXCR3, CXCR4, CYP1B1, CYSLTR1, CYSLTR2, DAB2IP, DDAH1, DICER1, DLL4, E2F7, E2F8, ECM1, EDN1, EDNRA, EFNA1, EFNB2, EGF, EGFL7, EGLN1, EGR3, EIF2AK3, ELK3, EMCN, EMP2, ENG, ENPEP, ENPP2, EPAS1, EPGN, EPHA1, EPHA2, EPHB1, EPHB2, EPHB3, EPHB4, ERAP1, EREG, ESM1, ETS1, F3, FASLG, FGF1, FGF10, FGF16, FGF18, FGF2, FGF8, FGF9, FGFR1, FGFR2, FLT1, FLT4, FN1, FOXC2, FOXO4, FZD5, FZD8, GATA2, GATA4, GATA6, GBX2, GDF2, GJA5, GNA13, GPI, GPLD1, GPX1, GREM1, GTF2I, HAND1, HAND2, HDAC5, HDAC7, HDAC9, HEY1, HGF, HHEX, HIF1A, HIPK2, HMOX1, HOXA3, HOXA5, HOXA7, HOXB13, HOXB3, HPSE, HRG, HS6ST1, HSPA4, HSPB1, HTATIP2, HYAL1, ID1, IHH, IL15, IL17F, IL18, IL1A, IL1B, ISL1, ITGAV, ITGB1, ITGB1BP1, ITGB2, ITGB3, JAM3, JMJD6, JUN, KDR, KLF4, KLF5, KRIT1, LEF1, LEMD3, LEPR, LGALS3, LIF, LOXL2, LRG1, LRP5, MAP2K5, MAP3K7, MAPK14, MAPK7, MCAM, MED1, MEIS1, MEOX2, MFGE8, MMP14, MMP2, MMP9, MMRN2, MTDH, MYH9, NF1, NFATC3, NFATC4, NODAL, NOS3, NOTCH1, NOTCH3, NOTCH4, NOX1, NR2E1, NR4A1, NRARP, NRCAM, NRP1, NRP2, NRXN1, NTRK1, NUCLEOLIN, OPTC, OTULIN, OVOL2, PARVA, PDCD10, PDCD6, PDCL3, PDE3B, PDGFA, PDGFRA, PDGFRB, PF4, PGF, PIK3R6, PITX2, PKNOX1, PLAU, PLCD1, PLCD3, PLCG1, PLXND1, PML, PNPLA6, POFUT1, PPP1R16B, PPP3R1, PRCP, PRKCA, PRKCB, PRKD1, PRKD2, PRKX, PROK1, PROK2, PTEN, PTGIS, PTGS2, PTK2, PTK2B, PTPRB, PTPRM, RAMP1, RAMP2, RAPGEF3, RASIP1, RBM15, RBPJ, RGCC, RHOB, RNH1, ROBO1, ROBO4, ROCK1, ROCK2, RORA, RRAS, RTN4, RUNX1, S1PR1, SASH1, SAT1, SCG2, SEMA3E, SEMA4A, SEMA5A, SERPINE1, SERPINF1, SETD2, SFRP2, SHC1, SHH, SIRT1, SLIT2, SOX17, SOX18, SP100, SPARC, SPHK1, SPI1, SRF, SRPK2, SRPX2, STAB1, STAT1, STK4, SULF1, SYK, TAL1, TBX1, TBX20, TBX4, TBXA2R, TCF21, TEK, TGFA, TGFBI, TGFBR1, TGFBR2, THBS1, THBS2, THBS4, THY1, TIE1, TMEM100, TNFRSF12A, TNFRSF1A, TNMD, TSPAN12, UBP1, UTS2, UTS2R, VASH1, VASH2, VEGFA, VEGFB, VEGFC, VEGFD, VEZF1, VHL, WARS1, WASF2, WNT5A, WNT7A, WNT7B, XBP1, ZC3H12A

Column: onc2016184x3.xlsx-Supplementary_Table_1-Glycolysis
Caption: Click here for additional data file
Genes (67): ACSS1, ACSS2, ADH1A, ADH1B, ADH1C, ADH4, ADH5, ADH6, ADH7, ADPGK, AKR1A1, ALDH1A3, ALDH1B1, ALDH2, ALDH3A1, ALDH3A2, ALDH3B1, ALDH3B2, ALDH7A1, ALDH9A1, ALDOA, ALDOB, ALDOC, BPGM, DLAT, DLD, ENO1, ENO2, ENO3, FBP1, FBP2, G6PC1, G6PC2, G6PC3, GALM, GAPDH, GAPDHS, GCK, GPI, HK1, HK2, HK3, HKDC1, LDHA, LDHAL6A, LDHAL6B, LDHB, LDHC, MINPP1, PCK1, PCK2, PDHA1, PDHA2, PDHB, PFKL, PFKM, PFKP, PGAM1, PGAM2, PGAM4, PGK1, PGK2, PGM1, PGM2, PKLR, PKM, TPI1

Column: onc2016184x3.xlsx-Supplementary_Table_1-Cell_Cycle
Caption: Click here for additional data file
Genes (124): ABL1, ANAPC1, ANAPC10, ANAPC11, ANAPC13, ANAPC2, ANAPC4, ANAPC5, ANAPC7, ATM, ATR, BUB1, BUB1B, BUB3, CCNA1, CCNA2, CCNB1, CCNB2, CCNB3, CCND1, CCND2, CCND3, CCNE1, CCNE2, CCNH, CDC14A, CDC14B, CDC16, CDC20, CDC23, CDC25A, CDC25B, CDC25C, CDC26, CDC27, CDC45, CDC6, CDC7, CDK1, CDK2, CDK4, CDK6, CDK7, CDKN1A, CDKN1B, CDKN1C, CDKN2A, CDKN2B, CDKN2C, CDKN2D, CHEK1, CHEK2, CREBBP, CUL1, DBF4, E2F1, E2F2, E2F3, E2F4, E2F5, EP300, ESPL1, FZR1, GADD45A, GADD45B, GADD45G, GSK3B, HDAC1, HDAC2, MAD1L1, MAD2L1, MAD2L2, MCM2, MCM3, MCM4, MCM5, MCM6, MCM7, MDM2, MYC, ORC1, ORC2, ORC3, ORC4, ORC5, ORC6, PCNA, PKMYT1, PLK1, PRKDC, PTTG1, PTTG2, RAD21, RB1, RBL1, RBL2, RBX1, SFN, SKP1, SKP2, SMAD2, SMAD3, SMAD4, SMC1A, SMC1B, SMC3, STAG1, STAG2, TFDP1, TFDP2, TGFB1, TGFB2, TGFB3, TP53, TTK, WEE1, WEE2, YWHAB, YWHAE, YWHAG, YWHAH, YWHAQ, YWHAZ, ZBTB17

Column: onc2016184x3.xlsx-Supplementary_Table_1-PPP
Caption: Click here for additional data file
Genes (28): ALDOA, ALDOB, ALDOC, DERA, FBP1, FBP2, G6PD, GPI, H6PD, PFKL, PFKM, PFKP, PGD, PGLS, PGM1, PGM2, PRPS1, PRPS1L1, PRPS2, RBKS, RGN, RPE, RPEL1, RPIA, TALDO1, TKT, TKTL1, TKTL2

Column: onc2016184x3.xlsx-Supplementary_Table_1-TCA
Caption: Click here for additional data file
Genes (30): ACLY, ACO1, ACO2, CS, DLAT, DLD, DLST, FH, IDH1, IDH2, IDH3A, IDH3B, IDH3G, MDH1, MDH2, OGDH, OGDHL, PC, PCK1, PCK2, PDHA1, PDHA2, PDHB, SDHA, SDHB, SDHC, SDHD, SUCLA2, SUCLG1, SUCLG2

Column: onc2016184x3.xlsx-Supplementary_Table_1-PYR
Caption: Click here for additional data file
Genes (40): ACACA, ACACB, ACAT1, ACAT2, ACOT12, ACSS1, ACSS2, ACYP1, ACYP2, ALDH1B1, ALDH2, ALDH3A2, ALDH7A1, ALDH9A1, DLAT, DLD, FH, GLO1, GRHPR, HAGH, HAGHL, LDHA, LDHAL6A, LDHAL6B, LDHB, LDHC, LDHD, MDH1, MDH2, ME1, ME2, ME3, PC, PCK1, PCK2, PDHA1, PDHA2, PDHB, PKLR, PKM

Column: onc2016184x3.xlsx-Supplementary_Table_1-OXPHOS
Caption: Click here for additional data file
Genes (133): ATP12A, ATP4A, ATP4B, ATP5F1A, ATP5F1B, ATP5F1C, ATP5F1D, ATP5F1E, ATP5MC1, ATP5MC2, ATP5MC3, ATP5ME, ATP5MF, ATP5MG, ATP5PB, ATP5PD, ATP5PF, ATP5PO, ATP6AP1, ATP6V0A1, ATP6V0A2, ATP6V0A4, ATP6V0B, ATP6V0C, ATP6V0D1, ATP6V0D2, ATP6V0E1, ATP6V0E2, ATP6V1A, ATP6V1B1, ATP6V1B2, ATP6V1C1, ATP6V1C2, ATP6V1D, ATP6V1E1, ATP6V1E2, ATP6V1F, ATP6V1G1, ATP6V1G2, ATP6V1G3, ATP6V1H, COX10, COX11, COX15, COX17, COX4I1, COX4I2, COX5A, COX5B, COX6A1, COX6A2, COX6B1, COX6B2, COX6C, COX7A1, COX7A2, COX7A2L, COX7B, COX7B2, COX7C, COX8A, COX8C, COXFA4, COXFA4L2, CYC1, LHPP, MT-ATP6, MT-ATP8, MT-CO1, MT-CO2, MT-CO3, MT-CYB, MT-ND1, MT-ND2, MT-ND3, MT-ND4, MT-ND4L, MT-ND5, MT-ND6, NDUFA1, NDUFA10, NDUFA11, NDUFA12, NDUFA13, NDUFA2, NDUFA3, NDUFA5, NDUFA6, NDUFA7, NDUFA8, NDUFA9, NDUFAB1, NDUFB1, NDUFB10, NDUFB11, NDUFB2, NDUFB3, NDUFB4, NDUFB5, NDUFB6, NDUFB7, NDUFB8, NDUFB9, NDUFC1, NDUFC2, NDUFC2-KCTD14, NDUFS1, NDUFS2, NDUFS3, NDUFS4, NDUFS5, NDUFS6, NDUFS7, NDUFS8, NDUFV1, NDUFV2, NDUFV3, PPA1, PPA2, SDHA, SDHB, SDHC, SDHD, TCIRG1, UQCR10, UQCR11, UQCRB, UQCRC1, UQCRC2, UQCRFS1, UQCRH, UQCRHL, UQCRQ

Column: onc2016184x8.xlsx-Supplementary_Table_6-SYMBOL
Caption: Click here for additional data file
Genes (113): ADORA2B, AHNAK, ALOX5AP, ARHGEF2, ARID5A, BAG5, BCL11B, BLTP3B, BRSK1, CA9, CACNA1I, CALML5, CAPN12, CARD10, CAV1, CKB, CNTNAP1, COXFA4L2, CSTPP1, CXCL12, DOK7, DSC2, DSCAM, ELOVL2, EML3, EPHA1, F12, F8, FMO4, FNTB, FOS, FZD2, GAD1, GDPD3, GREB1, HACL2, HOXA4, HR, IER3, INTU, IRS1, JADE2, LAD1, LKAAEAR1, LMAN2L, LRFN2, LRP4, LTBP2, LY6H, LYSMD2, MAP7D2, MGLL, MMEL1, MSL3, MTHFD1, N4BP3, NHLRC3, NME2, NR3C1, NUAK1, OVOL2, P2RY11, P2RY2, PACSIN1, PAICS, PAK1, PALM, PIM3, PLEKHA2, PLIN2, PPP4R1, PRICKLE4, RDH5, RGS19, RGS20, RGS22, RHOD, RORC, RRS1, SCNN1B, SHOX2, SLC16A3, SLC27A5, SLC6A3, SMAGP, SMC2, SNORC, SOX18, SPOCK1, ST8SIA6, SUPT3H, TESMIN, TET1, TMEM184A, TMEM268, TMEM45A, TNFRSF18, TNNI2, TNNT1, TPD52L1, TSLIG3B, TSPAN10, TSPO, UBC, UGT1A6, VAV3, VEGFA, ZMYND8, ZNF112, ZNF32, ZNF358, ZNF395, ZNF689

Column: onc2016184x6.xlsx-Supplementary_Table_4-Gene_name
Caption: Click here for additional data file
Genes (18): ACKR3, AK4, BNIP3, BRD2, BRD3, BRD4, BRDT, CA9, EFNB2, EPHB4, EPO, LOX, MYC, NDRG1, PFKFB3, PFKFB4, TMEM45A, TWIST1
